Source: Rummagene, which extracts columns of genes from supplementary tables. Genes are given as human symbols even where the study used another organism, and not in the table's order.

Genes (16): PVR PDGFRA ICAM1 BST2 EGFR ABCC1 NECTIN2 ULBP1 MICA HLA-C HLA-A HLA-E ULBP2 PDGFRB HLA-G MICB
Column: mmc2.xlsx-Table_S1A-Table_S1A_Comparison_of_temporal_plasma_membrane_profiling_to_published_cell_surface_changes_during_productive_HCMV_infection_in_fibroblasts_related_to_Figure_1
Caption: during productive HCMV infection in fibroblasts. We observed expected changes in 21/22 cellular proteins (**Table S1**)  Table S1. Comparison between QTV and Published Data, Related to Figure 1(A) Comparison of temporal plasma membrane profiling to published cell-surface changes during productive HCMV infection in fibroblasts. (B) Comparison of temporal WCL data to published immunoblots examining productive HCMV infection in fibroblasts. (C) Comparison between protein fold change assessed by whole-cell lysate analysis in QTV (Merlin 72h) and high-throughput western blot (Toledo 72h)

Genes (24): PVR CCND1 ABCC1 PTGS2 STAT2 ACACA HLA-E PDGFRB HLA-A EGFR CTNNB1 DAXX NECTIN2 HSPD1 FASN RB1 GMNN TYMS SP1 PDGFRA ANAPC5 PCNA SCD HSPA5
Column: mmc2.xlsx-Table_S1B-Table_S1B_Comparison_of_temporal_WCL_data_to_published_immunoblots_examining_productive_HCMV_infection_in_fibroblasts_related_to_Figure_1

Genes (71): CADM4 ALCAM ULBP2 CELSR2 IGSF3 PLA2R1 SEMA4D PCDHGB5 ROR2 IGFBP7 PCDHGB7 ADGRA2 MICA TNFRSF10B PCDHGC3 CEACAM1 NGFR PLXNB1 PLXNA3 PLXND1 PDCD1LG2 COL3A1 CLEC1A PCDH1 PVR MXRA8 BTN2A1 CLMP NECTIN2 PTK7 PCDHGA10 CADM1 ROR1 IGSF8 IL1R1 L1CAM PLXNA1 PLXNB2 HLA-A HLA-E F11R HLA-C PCDH18 COL1A1 TNFRSF10D CD40 POGLUT3 HFE AMIGO2 PTPRM CDH1 IGDCC4 CD248 FAT4 ULBP1 TNFRSF1B SEMA4C ROBO2 PDGFRA NCAM1 NRCAM PDGFRB LAYN TYRO3 PCDHGA6 FCGRT VSIR COL4A2 CNTFR DSG2 FAT1
Column: mmc6.xlsx-Table_S5A-Unnamed_1
Caption: a relevant InterPro annotation and at least a 4-fold change compared to mock infection (**Table S5**)  Table S5. Immunoreceptors Predicted by QTV and Functional Pathways Modulated by HCMV Infection, Related to Figure 4(A) Immunoreceptors and candidate immunoreceptors. (B) Enrichment of Interpro and GO Biological Process annotations among proteins downregulated >8-fold in experiments PM1 or PM2, determined by DAVID software

Genes (35): OXTR CSF1 THBS1 CHRM2 ICOSLG PCDHGB5 ADAM17 IL6ST PCDHGC3 PVR CLMP ADCY3 PDCD1LG2 LRFN3 LRFN4 PCDHGA7 SDC4 GPR68 PTK7 ALCAM PDGFRB GPR176 MXRA8 NECTIN2 PTGER2 IGDCC4 PCDHGB7 TNFRSF10B EFNB1 ADORA1 PDGFRA ERBB2 PCDHGA10 TGFBR1 IL1R1
Column: mmc6.xlsx-Table_S5B-Unnamed_1

Genes (24): IL6 PKP1 ETV5 RIGI IFIT2 CMPK2 IFIH1 OASL ISG20 IFIT1 ISG15 SECTM1 MX2 MAFG HERC5 ATF3 OAS2 HERC6 IFI6 RSAD2 HELZ2 IFIT3 OAS1 MX1
Column: mmc4.xlsx-Table_S3A-Table_S3A_Interferon-induced_proteins_and_antiviral_factors_in_cluster_A_Figure_2A
Caption: interferon responsive. Seventy-three percent of these proteins are additionally known to have antiviral function (**Table S3**)  Table S3. Further Details of Interferon-Induced Proteins Quantified and Relative Contribution to ISG Expression of Active HCMV Transcription, Related to Figure 2(A) Interferon-induced proteins and antiviral factors in cluster A. (B) Proteins significantly more upregulated by 12h infection with unmodified, compared to irradiated virus

Genes (81): DDX60L C1S CTSV OAS2 ATF3 ANGPTL2 TIMP1 MMP11 C1R IGFBP6 IGFBPL1 APOL2 IRF9 IFI6 HELZ2 ULBP1 IFIH1 PKP1 ARL5B IRF2 MX1 DNAJB9 IFI44 IFIT2 DCN BRMS1L ETV3 PTGS2 GABARAPL1 DDX60 SPOCK1 CD99L2 IGF2 LUM SERPINF1 DTX3L ISG15 SECTM1 HES1 SP110 KLHL24 HERC6 CMPK2 ABTB2 SKIL CCDC174 NMI ZC3HAV1 IFIT3 RSAD2 IFIT1 RNF149 MYORG CDC6 FRMPD1 ELN COL14A1 B4GALT5 MMP2 ARMH4 COQ10B RIGI ETV5 IL6 OAS1 CST3 SAMD9 CADM4 ZSWIM5 HERC5 CLU POSTN SPARC LGALS3BP OASL MX2 MFAP4 COMP PARP14 ISG20 IFI35
Column: mmc4.xlsx-Table_S3B-Unnamed_1

Genes (174): TTN ATP6V1A SGCB CASP8 ITGA2 TUBB6 ATP6V0A1 COXFA4 ATP5MG ACVR1B PRKG1 FN1 TUBB1 NDUFB6 LPAR1 CACNA1C PIK3R2 MAP3K2 ITGA7 TJP1 NDUFV3 TUBB4B IKBKB NDUFA9 SLC8A1 SDHC FAS TGFBR2 COX7C MAP2K1 PRKACA TGFBR1 ACTB CHUK FZD6 ACSL1 RIPK1 GJA1 EGFR ALDH3A2 ATP5MF JAK1 NDUFA6 ATP6V1C1 CDK1 UQCR10 MAPK1 UQCRFS1 HADHB NDUFS1 ATP6V1H MAPK9 IRAK4 TRAF6 ACADS NDUFB2 ATP5PB CYC1 COX6B1 PLCB3 ATP5F1C TPM3 NDUFA2 SDHB IL6 UQCRC2 NDUFB1 ITGA11 ITGB5 TBK1 FLT3LG ATP6V1E1 NDUFAB1 TUBB3 ITGB6 GNAI2 ATP5F1A KITLG ATP5ME GNAQ ATP5PF PLCB4 COX7A2 COX6C FZD1 FZD2 COX15 LAMA4 COX17 MT-ND1 ACAT1 PDGFC TPM1 TAB2 CUL2 TUBA1C PIK3CA PRKACB FZD7 LAMA2 ITGA3 AKT3 COX7A2L AKT2 MT-CO2 PRKACG PDGFRB EHHADH ATP5F1B FGFR1 ITGB4 ITGA4 ATP5F1D ITGA1 COX5A SDHA MAPK3 FZD4 NDUFB10 TUBA4A COX5B CPT1A IRF3 SGCD TRAF3 ACOX1 ATP5PD RAF1 MAP3K7 GCDH ATP5PO MT-ATP6 ACAT2 UQCRC1 TPM4 TPM2 TUBB WNT5A MAP2K3 FADD ATP6AP1 RELA ACSL3 TAB1 RAC1 TUBB2A ATP6V0D1 COX11 COX4I1 MAP2K2 AKT1 ERBB2 ATP6V0A2 ACADSB PPA2 ACADM ITGB1 SOS1 PIK3R1 NFKB1 CPT2 COX6A1 NDUFB7 ALDH2 UQCRB ATP6V1B2 NDUFA8 NRAS HADHA ITGA6 NDUFB5 GNA11 HADH PDGFRA
Column: mmc5.xlsx-Table_S4A-Unnamed_1
Caption: that multiple members of the TLR signaling pathway were downregulated (Figures S3A and S3B; **Table S4**)  Table S4. Signaling Pathways Up- or Downregulated by HCMV Infection, Related to Figure 3(A) Signaling pathways enriched in up- or downregulated k-means clusters (Figure 3B) and the pathway members within these clusters. (B) Up- or downregulated cellular signaling pathways assessed by GSEA

Paper: PMC4048463
